Paper: PMC8391171
Source: Rummagene, which extracts columns of genes from supplementary tables. Genes are given as human symbols even where the study used another organism, and not in the table's order.

Column: cells-10-02162.nxml--Unnamed_0
Caption: functions (Table 1), intracellular pathways (Table 2), putative diseases (Table 3) and upstream regulators (**Table 4**)  Summary of putative upstream regulators identified using IPA Core Analysis. These regulatory molecules are significantly altered and upstream of pathways stated in Table 2GenotypeSept5ZNF746AKT1SLC18A3AGRPCDK5CDK5R1NOS2Genotype and LMTMAPPHTTSNCAYWHAGFMR1RTN4MKNK1HSF1BDNFLMTMADORA2ASOD1E2F1PARK2ARXEIF2B2MARK2MYO5A
Genes (24): SLC18A3, CDK5R1, AGRP, MYO5A, MARK2, RTN4, SOD1, PRKN, CDK5, ARX, HTT, SNCA, AKT1, BDNF, ZNF746, MKNK1, NOS2, APP, E2F1, ADORA2A, FMR1, EIF2B2, HSF1, YWHAG
